Paper: PMC9536645 (part 1 of 15)
Gene lists read by software from the paper's tables and supplementary files (Rummagene). Names were converted to human gene symbols, whatever the organism studied; row order is not kept.

Column: ppat.1010867.s020.xlsx-S10_File_sheet_B-HUGO_ID
Caption: series of DEGs, with day 4 post infection providing the highest number of DEGs (**S10 File**)  DEGs, orthoDEGs, and scoDEGs from mACE2-hACE2 mice in response to SARS-CoV-2 infection.(XLSX)  Click here for additional data file
Genes (16): BMAL1, CLMP, CRY1, CSRNP1, IRF9, ISG15, ITGB6, LEO1, OASL, RTP4, SPATA18, SPON2, TSPAN4, USP18, VIPR2, WEE1

Column: ppat.1010867.s020.xlsx-S10_File_sheet_C-HUGO_ID
Genes (15): BMAL1, CLMP, CRY1, CSRNP1, IRF9, ISG15, ITGB6, LEO1, OASL, RTP4, SPATA18, SPON2, TSPAN4, VIPR2, WEE1

Column: ppat.1010867.s020.xlsx-S10_File_sheet_E-HUGO_ID
Genes (284): ABAT, ABHD18, ACBD4, ACOD1, ADAMTS17, ADCY5, ADORA2B, ADRB3, ALDH5A1, ALDH6A1, ALOX15, ALPL, ANLN, APOD, AREG, ARVCF, ASPM, ATP10A, AURKA, AURKB, B3GNT8, BCL2L1, BDKRB1, BIRC5, BPIFB1, BRCA1, BST2, BTLA, C1QA, C1QC, CCL2, CCL7, CCL8, CCNA1, CCNA2, CCNB1, CCNB2, CCNF, CCNO, CCR6, CD14, CD177, CD22, CD300LD, CD79B, CDC20, CDCA2, CDCA3, CDCA8, CDKN1A, CDON, CEBPD, CEP55, CFB, CH25H, CHEK1, CIRBP, CKAP2L, CKS2, CLCF1, CLEC5A, CMPK2, CP, CRB2, CRY1, CSAD, CSRNP1, CTPS1, CTSF, CTSK, CTSS, CTTNBP2, CXCL17, CYP27A1, CYP51A1, DBF4, DCK, DDIT3, DDX60, DEUP1, DGKE, DHX58, DLGAP5, DNAJB11, DTL, DUSP22, DUSP6, ECT2, EFHD2, EFNA1, EIF2AK2, ENDOV, EPSTI1, ERRFI1, EXOG, F10, FAM167A, FCGR1A, FKBP14, FUT4, GAS1, GGT5, GLB1L2, GP2, GPR65, GRAMD4, GTSE1, H2AX, HAAO, HEPACAM2, HERC6, HES2, HIC1, HLCS, HSPA5, HSPA8, IFI30, IFI35, IFI44, IFIT1, IFIT3, IFITM3, IGFBP3, IGFBP5, IL18BP, IL33, INAFM1, IRF7, IRF9, IRGM, IRX1, ISG15, ISG20, ITGAE, ITIH4, ITIH5, IZUMO4, KCTD11, KIF11, KIF20A, KIF23, KIFC1, KMO, KNSTRN, KPNA2, KRT8, LAP3, LBP, LCN2, LEP, LGALS3BP, LGALS9, LHX6, LRG1, LY6E, LYRM9, MAFF, MAGI2, MCIDAS, MELK, METTL27, MFSD2A, MIMS2, MISP, MITD1, MMP8, MTHFD2, MUC1, MUC4, MUC5AC, MUC5B, MUCL3, MX2, MYD88, MYH7, MYLIP, NAMPT, NFE2L2, NPC2, NRG1, NRG4, NRXN2, NUAK2, OAS2, OAS3, OASL, OGFR, OPCML, PALM3, PARP9, PBK, PCCB, PCK1, PCLAF, PDIA4, PDK1, PHYKPL, PIANP, PIWIL4, PLIN1, PLK1, PMVK, PNPLA3, PPP1R3C, PRC1, PSAT1, PSMD11, PSME1, PTGS1, PTGS2, RAB17, RAD51, RALGPS2, RANGAP1, RBM14, RGS5, RNF114, RSAD2, RSPO1, RTP4, RUBCNL, SACK1B, SAMSN1, SCIMP, SEC14L2, SEMA6C, SEPTIN3, SERPINE1, SESN1, SESN3, SFTPD, SIRT5, SKIDA1, SLC10A6, SLC14A1, SLC24A3, SLC26A4, SLC35C1, SLC36A2, SLX1B, SNX32, SOCS3, SOX11, SOX4, SPATA18, SPC24, SPSB1, ST14, STIL, STIP1, SYTL2, TAB1, TBC1D10C, TDRD7, TENT4A, TGFBI, THRA, THRSP, TIMP1, TMEM45B, TNFAIP6, TNFRSF13B, TNFRSF13C, TNFRSF9, TOP2A, TPX2, TREM1, TREX1, TROAP, TSC22D3, TUBA1C, TUBB6, UBE2C, UBE2L6, UCP2, UHRF1, USP18, WDR86, WEE1, WNT10B, WSCD2, XAF1, ZBED4, ZBP1

Column: ppat.1010867.s020.xlsx-S10_File_sheet_F-HUGO_ID
Genes (267): ABAT, ABHD18, ACBD4, ACOD1, ADAMTS17, ADCY5, ADORA2B, ADRB3, ALDH5A1, ALDH6A1, ALOX15, ALPL, ANLN, APOD, AREG, ARVCF, ASPM, ATP10A, AURKA, AURKB, B3GNT8, BCL2L1, BDKRB1, BIRC5, BPIFB1, BRCA1, BST2, BTLA, C1QA, C1QC, CCL2, CCL7, CCNA1, CCNA2, CCNB1, CCNB2, CCNF, CCNO, CCR6, CD14, CD177, CD22, CD79B, CDC20, CDCA2, CDCA3, CDCA8, CDKN1A, CDON, CEBPD, CEP55, CH25H, CHEK1, CIRBP, CKAP2L, CKS2, CLCF1, CLEC5A, CMPK2, CP, CRB2, CRY1, CSAD, CSRNP1, CTPS1, CTSF, CTSK, CTSS, CTTNBP2, CXCL17, CYP27A1, CYP51A1, DBF4, DCK, DDX60, DEUP1, DGKE, DHX58, DLGAP5, DNAJB11, DTL, DUSP22, DUSP6, ECT2, EFHD2, EFNA1, EIF2AK2, ENDOV, EPSTI1, ERRFI1, EXOG, F10, FAM167A, FKBP14, FUT4, GAS1, GGT5, GLB1L2, GP2, GPR65, GRAMD4, GTSE1, H2AX, HAAO, HEPACAM2, HERC6, HES2, HIC1, HLCS, HSPA5, HSPA8, IFI30, IFI35, IFI44, IGFBP3, IGFBP5, IL18BP, IL33, INAFM1, IRF7, IRF9, IRX1, ISG15, ISG20, ITGAE, ITIH4, ITIH5, IZUMO4, KCTD11, KIF11, KIF20A, KIF23, KMO, KNSTRN, KRT8, LAP3, LBP, LCN2, LEP, LGALS3BP, LHX6, LRG1, LY6E, LYRM9, MAFF, MAGI2, MCIDAS, MELK, METTL27, MFSD2A, MIMS2, MISP, MITD1, MMP8, MTHFD2, MUC1, MUC4, MUC5AC, MUC5B, MUCL3, MYD88, MYH7, MYLIP, NAMPT, NFE2L2, NPC2, NRG4, NRXN2, NUAK2, OAS2, OAS3, OASL, OGFR, OPCML, PALM3, PARP9, PBK, PCCB, PCK1, PCLAF, PDIA4, PDK1, PHYKPL, PIANP, PIWIL4, PLIN1, PLK1, PMVK, PNPLA3, PPP1R3C, PRC1, PSAT1, PSMD11, PSME1, PTGS1, PTGS2, RAB17, RAD51, RALGPS2, RANGAP1, RBM14, RNF114, RSAD2, RSPO1, RTP4, RUBCNL, SACK1B, SAMSN1, SCIMP, SEC14L2, SEMA6C, SEPTIN3, SERPINE1, SESN1, SESN3, SFTPD, SIRT5, SKIDA1, SLC10A6, SLC14A1, SLC24A3, SLC26A4, SLC35C1, SLC36A2, SNX32, SOCS3, SOX11, SOX4, SPATA18, SPC24, SPSB1, ST14, STIL, STIP1, SYTL2, TAB1, TBC1D10C, TDRD7, TENT4A, TGFBI, THRA, THRSP, TIMP1, TMEM45B, TNFAIP6, TNFRSF13B, TNFRSF13C, TNFRSF9, TOP2A, TPX2, TREM1, TREX1, TROAP, TSC22D3, TUBA1C, TUBB6, UBE2C, UBE2L6, UCP2, UHRF1, WDR86, WEE1, WNT10B, WSCD2, XAF1, ZBED4, ZBP1

Column: ppat.1010867.s020.xlsx-S10_File_sheet_H-HUGO_ID
Genes (86): APOD, ASF1B, ASPM, AURKB, BIRC5, BMAL1, BRCA1, CACNA1D, CCL8, CCNA1, CCNA2, CCNB1, CCNB2, CCNF, CCNO, CD8B, CDC6, CDCA3, CDCA5, CDCA8, CENPE, CEP55, CERK, CKS2, CLMP, CLN6, CRY1, CTSK, CXCL9, CXCR3, DBF4, DEUP1, DLGAP5, FIGNL1, GP2, GTSE1, GZMB, H2AX, HMGB2, IGFBP3, IL2RB, ITGB6, KIF11, KIF20A, KIF22, KIFC1, KLRC1, LAT, LEO1, MAD2L1, MELK, MKI67, MTHFD1L, MXD3, NCAPG, NKG7, NUSAP1, PCLAF, PDCD1, PLK1, PRKG2, RACGAP1, RAD51, RRM2, SHCBP1, SLC22A3, SORD, SPAG5, SPATA18, SPC24, SPON2, STIL, TACC3, TBX21, TFF2, THY1, TNFRSF9, TOP2A, TPX2, TROAP, TSPAN4, UBE2C, UHRF1, VIPR2, WEE1, ZBTB32

Column: ppat.1010867.s020.xlsx-S10_File_sheet_I-HUGO_ID
Genes (81): APOD, ASF1B, ASPM, AURKB, BIRC5, BMAL1, BRCA1, CACNA1D, CCNA1, CCNA2, CCNB1, CCNB2, CCNF, CCNO, CDC6, CDCA3, CDCA5, CDCA8, CENPE, CEP55, CERK, CKS2, CLMP, CLN6, CRY1, CTSK, CXCL9, CXCR3, DBF4, DEUP1, DLGAP5, FIGNL1, GP2, GTSE1, H2AX, HMGB2, IGFBP3, IL2RB, ITGB6, KIF11, KIF20A, KIF22, LAT, LEO1, MAD2L1, MELK, MKI67, MTHFD1L, MXD3, NCAPG, NKG7, NUSAP1, PCLAF, PDCD1, PLK1, PRKG2, RACGAP1, RAD51, RRM2, SHCBP1, SLC22A3, SORD, SPAG5, SPATA18, SPC24, SPON2, STIL, TACC3, TBX21, TFF2, THY1, TNFRSF9, TOP2A, TPX2, TROAP, TSPAN4, UBE2C, UHRF1, VIPR2, WEE1, ZBTB32

Column: ppat.1010867.s020.xlsx-S10_File_sheet_K-HUGO_ID; ppat.1010867.s020.xlsx-S10_File_sheet_L-HUGO_ID
Genes (8): BMAL1, CRY1, CSRNP1, ERRFI1, LEO1, TSC22D3, TSPAN4, WEE1

Column: ppat.1010867.s017.xlsx-S7_File_sheet_A-Upstream_Regulator
Caption: and 4 dpi showed a negative z-score for tocilizumab (Fig 4C, Biological drug; and **S7 File**)  Upstream Regulator annotations enriched in DEG lists.(XLSX)  Click here for additional data file
Genes (2274): A2M, A4GALT, ABCA1, ABCA4, ABCA7, ABCB1, ABCB4, ABCC1, ABCC8, ABCC9, ABCG1, ABHD5, ABL1, ABRAXAS2, ACE, ACE2, ACKR1, ACKR2, ACOD1, ACOX1, ACP1, ACSL4, ACTC1, ACTL6A, ACTN4, ACVR1, ACVR1C, ACVR2A, ACVRL1, ADA, ADAM10, ADAM12, ADAM15, ADAM17, ADAM8, ADAMDEC1, ADAMTS12, ADAMTS18, ADCY7, ADCYAP1, ADGRF5, ADIPOQ, ADIPOR1, ADM, ADORA2A, ADORA2B, ADORA3, ADRA1A, ADRA1B, ADRA1D, ADRA2A, ADRB3, ADRM1, AGER, AGT, AHI1, AHNAK, AHR, AIM2, AIMP1, AIP, AIRE, AKT1, AKT2, ALB, ALDH1A2, ALDH2, ALK, ALOX15, AMBP, AMBRA1, ANG, ANGPT1, ANGPT2, ANGPTL4, ANKRD17, ANKRD42, ANO6, ANPEP, ANXA1, ANXA2, ANXA5, AOPEP, AP2A2, APAF1, APBA3, APC, APCS, APOA1, APOC1, APOD, APOE, APOH, APOL1, APP, AQP4, AQP7, AR, AREG, ARF6, ARG1, ARG2, ARHGAP21, ARHGEF2, ARID1A, ARID1B, ARID5A, ARID5B, ARL11, ARL16, ARL5B, ARNT, ARNT2, ARRB1, ARRB2, ASH1L, ASNS, ASS1, ATF1, ATF2, ATF3, ATF4, ATF6, ATF6B, ATF7, ATG16L1, ATG5, ATG7, ATIC, ATM, ATN1, ATP13A2, ATP1B1, ATP2A1, ATP2B2, ATP6V0D2, ATP8A2, ATXN2, AURKB, AXL, AZGP1, AZI2, AZU1, B2M, B3GNT2, B4GALNT1, B4GALT6, B9D1, BACH1, BACH2, BAG1, BAG2, BAG4, BAK1, BANP, BAP1, BAX, BBS12, BCAP31, BCL10, BCL11B, BCL2, BCL2L1, BCL2L11, BCL3, BCL6, BCOR, BDNF, BECN1, BGN, BHLHE40, BICD2, BID, BIRC2, BIRC3, BIRC6, BLM, BLVRA, BMI1, BMP10, BMP2, BMP4, BMP6, BMP7, BMPR2, BNIP3L, BPI, BPIFA1, BRAF, BRCA1, BRCA2, BRD2, BRD4, BRD7, BSCL2, BSG, BST2, BTC, BTG2, BTK, BTNL2, BTRC, C1QA, C1QTNF12, C1QTNF4, C3, C3AR1, C5, C5AR1, C5AR2, C6, C7, C9, CA4, CAB39L, CABIN1, CACNA1A, CACTIN, CALCA, CALR, CAMK4, CAMP, CAPN3, CARD11, CARD14, CARD9, CARM1, CASP1, CASP10, CASP3, CASP4, CASP7, CASP8, CASQ1, CASR, CASZ1, CAT, CAV1, CAVIN1, CBFA2T3, CBFB, CBL, CBLB, CBLC, CBX3, CBX5, CC2D1A, CCAR1, CCDC134, CCDC88A, CCDC88B, CCL1, CCL11, CCL18, CCL19, CCL2, CCL21, CCL3, CCL3L3, CCL4, CCL5, CCL7, CCN1, CCNA2, CCND1, CCNE1, CCR1, CCR2, CCR5, CCR6, CCR7, CCRL2, CD14, CD160, CD163, CD180, CD19, CD2, CD200, CD200R1, CD209, CD226, CD24, CD244, CD247, CD27, CD274, CD28, CD300E, CD300LD, CD33, CD36, CD38, CD3E, CD4, CD40, CD40LG, CD44, CD46, CD47, CD48, CD5, CD53, CD5L, CD6, CD69, CD7, CD70, CD80, CD81, CD86, CD8A, CD8B, CDC42, CDC73, CDCA7L, CDH1, CDK19, CDK2, CDK2AP1, CDK5, CDK5R1, CDK5RAP3, CDK9, CDKN1A, CDKN1B, CDKN2A, CDKN2B, CDKN2C, CDKN3, CDX1, CDX2, CEACAM1, CEACAM21, CEACAM3, CEACAM5, CEACAM6, CEACAM7, CEBPA, CEBPB, CEBPD, CEBPE, CEBPG, CELA2A, CELF1, CENPU, CERK, CERS2, CERS5, CES1, CETP, CFB, CFLAR, CFTR, CGAS, CHADL, CHD1, CHD4, CHEK1, CHI3L1, CHRNA1, CHRNA3, CHRNA7, CHUK, CIAPIN1, CIDEC, CIP2A, CIRBP, CISH, CITED2, CLASP2, CLCA1, CLCN5, CLDN6, CLDN7, CLEC10A, CLEC11A, CLEC12A, CLEC14A, CLEC2A, CLEC4D, CLEC4E, CLEC4G, CLEC4M, CLEC6A, CLEC7A, CLIC4, CLIP1, CLOCK, CLU, CLUH, CNGA3, CNOT7, CNR1, CNR2, CNTF, COCH, COL18A1, COL1A1, COL1A2, COL2A1, COL5A1, COMMD1, COMMD3-BMI1, COP1, COPA, COPS5, COQ7, CORT, CPB2, CR1, CR1L, CRADD, CRBN, CREB1, CREB3, CREBBP, CREBZF, CREM, CRH, CRKL, CRLF1, CRP, CRTAM, CRTAP, CSF1, CSF1R, CSF2, CSF2RA, CSF2RB, CSF3, CSF3R, CSK, CSNK2A1, CST5, CSTB, CTBP1, CTCF, CTF1, CTH, CTLA4, CTNNB1, CTNS, CTSB, CTSC, CTSE, CTSG, CTSK, CTSS, CTSZ, CTTN, CUX1, CX3CL1, CX3CR1, CXCL1, CXCL10, CXCL12, CXCL16, CXCL2, CXCL3, CXCL6, CXCL8, CXCL9, CXCR2, CXCR3, CXCR4, CYB5R4, CYBA, CYBB, CYLD, CYP19A1, CYP1B1, CYP27B1, CYP2C8, CYP2E1, CYP2J2, CYP4F2, CYP7A1, DAB2IP, DACH1, DAG1, DCN, DCTN4, DDB2, DDIT3, DDIT4, DDT, DDX17, DDX3X, DDX41, DDX5, DEPTOR, DGCR8, DGKZ, DHCR7, DHPS, DHX15, DHX58, DHX9, DIABLO, DICER1, DIO2, DIO3, DLG1, DLK1, DLL4, DLX3, DMD, DMP1, DNAH8, DNAJB4, DNASE2, DNM1L, DNMT1, DNMT3A, DNMT3B, DOCK8, DOK1, DOK2, DPH5, DPP4, DRD5, DSCAM, DSCAML1, DSG2, DST, DUOX1, DUSP1, DUSP10, DUSP11, DUSP14, DUSP16, DUSP22, DUSP5, DUX4, DYRK1A, DYSF, E2F1, E2F2, E2F3, E2F4, E2F5, E2F6, EBF1, EBF3, EBI3, ECD, ECM1, ECSIT, EDAR, EDEM1, EDN1, EDNRA, EEF1A1, EEF1A2, EFNA1, EFNA2, EFNA3, EFNA4, EFNA5, EGF, EGFL7, EGFR, EGLN1, EGLN3, EGR1, EGR2, EGR3, EHF, EHMT1, EIF2AK1, EIF2AK2, EIF2AK3, EIF2AK4, EIF2B1, EIF2B5, EIF2S1, EIF3E, EIF4E, EIF4EBP1, EIF4EBP2, EIF4EBP3, ELANE, ELAVL1, ELF1, ELF3, ELF4, ELK1, ELK3, ELK4, ELL, ELL2, ELN, ELOA, ELOVL2, ELOVL3, EMD, ENO1, ENPP2, ENPP7, ENTPD1, EOMES, EP300, EP400, EPAS1, EPHA2, EPHB6, EPHX2, EPO, EPOR, ERBB2, ERBB3, ERBB4, EREG, ERF, ERG, ERN1, ERN2, ERVW-1, ESR1, ESR2, ESRRA, ESRRB, ETS1, ETS2, ETV3, ETV4, ETV5, EXT1, EYA4, EZH1, EZH2, EZR, F10, F13A1, F2, F2R, F2RL1, F2RL3, F3, F7, FABP4, FABP5, FADD, FAM3B, FANCA, FANCC, FANCD2, FAS, FASLG, FAT1, FBXL12, FBXO32, FBXO42, FBXO44, FBXW7, FCAR, FCER1A, FCER1G, FCER2, FCGR1A, FCGR2A, FCGR2B, FCMR, FEM1A, FEV, FFAR1, FFAR3, FGA, FGF1, FGF2, FGF21, FGF7, FGFR1, FGFR2, FGFR3, FGG, FH, FHIT, FKBP10, FKBP4, FLI1, FLT3, FLT3LG, FLT4, FN1, FOLR1, FOS, FOSB, FOSL1, FOSL2, FOXA1, FOXA2, FOXD1, FOXJ1, FOXL2, FOXM1, FOXO1, FOXO3, FOXO4, FOXO6, FOXP1, FOXP3, FPR2, FREM1, FREM2, FRMD6, FSCN1, FSTL1, FTO, FUS, FUT7, FYB1, FYN, FZD5, FZD9, G6PC3, G6PD, GAB1, GAB2, GABARAP, GABARAPL1, GABARAPL2, GABPA, GADD45A, GADD45B, GADD45G, GALP, GAPDH, GAS1, GAS6, GAST, GATA1, GATA2, GATA3, GATA4, GATAD2A, GATM, GBP5, GBX2, GCA, GCG, GCLC, GDF11, GDF15, GDF2, GDF9, GFI1, GFI1B, GGT1, GHR, GHRHR, GHSR, GIP, GIPR, GJA1, GJA8, GJC1, GLI1, GLI2, GLI3, GLIS2, GMFG, GMNN, GNA14, GNA15, GNAI2, GNAI3, GNAQ, GNAS, GNAZ, GNB1, GNB2, GNE, GNL1, GNL2, GNL3L, GNLY, GPAT4, GPBAR1, GPD1, GPER1, GPNMB, GPR132, GPR183, GPR34, GPR4, GPR65, GPR84, GPS2, GPX1, GPX8, GRAP2, GRB2, GRIN3A, GRK2, GRN, GRP, GSK3A, GSK3B, GSTK1, GSTO1, GTF2B, GTF2I, H1-3, H2BC17, HAND2, HAS2, HAVCR1, HAVCR2, HBB, HCAR1, HCAR2, HCK, HDAC1, HDAC11, HDAC2, HDAC3, HDAC4, HDAC5, HDAC6, HDAC8, HDC, HECTD3, HERC5, HEY2, HFE, HGF, HHEX, HIC1, HIF1A, HIF1AN, HLA-A, HLA-B, HLA-C, HLA-E, HLX, HMGA1, HMGB1, HMGB2, HMGXB4, HMOX1, HNF1B, HNF4A, HNRNPA2B1, HNRNPC, HNRNPK, HNRNPU, HOPX, HOXA10, HOXA3, HOXA5, HOXA6, HOXA7, HOXA9, HOXB4, HOXB5, HOXC8, HOXD10, HOXD3, HP, HPGDS, HPS1, HPSE, HRAS, HRG, HRH3, HSD11B1, HSF1, HSP90AA1, HSP90AB1, HSP90B1, HSPA5, HSPA9, HSPB1, HSPB3, HSPB6, HSPD1, HSPG2, HTR7, HTT, IBTK, ICAM1, ICAM5, ICOS, ID2, ID3, IDH1, IDO1, IFI16, IFI30, IFIH1, IFIT2, IFNA10, IFNA14, IFNA16, IFNA17, IFNA2, IFNA21, IFNA4, IFNA5, IFNA6, IFNA7, IFNA8, IFNAR1, IFNAR2, IFNB1, IFNE, IFNG, IFNGR1, IFNGR2, IFNK, IFNL1, IFNL2, IFNL3, IFNL4, IFNLR1, IFNW1, IFRD1, IGF1, IGF1R, IGF2, IGF2BP1, IGFBP2, IGFBP3, IGFBP5, IGFBP7, IGK, IGL, IHH, IKBIP, IKBKB, IKBKE, IKBKG, IKZF1, IKZF2, IKZF3, IL10, IL10RA, IL10RB, IL11, IL11RA, IL12A, IL12B, IL12RB2, IL13, IL15, IL15RA, IL16, IL17A, IL17C, IL17D, IL17F, IL17RA, IL17RC, IL17RD, IL18, IL18BP, IL18R1, IL18RAP, IL19, IL1A, IL1B, IL1R1, IL1R2, IL1RAP, IL1RAPL1, IL1RN, IL2, IL21, IL22, IL22RA2, IL23A, IL24, IL25, IL26, IL27, IL27RA, IL2RA, IL2RG, IL3, IL31, IL32, IL33, IL33R, IL36A, IL36B, IL36G, IL36R, IL36RN, IL37, IL4, IL4I1, IL4R, IL5, IL6, IL6R, IL6ST, IL7, IL7R, IL9, IL9R, ILF3, IMPACT, INAVA, ING1, ING4, INHBA, INHBB, INHBC, INPP1, INPP5D, INS, INSIG1, INSR, IPMK, IQGAP2, IRAK1, IRAK2, IRAK3, IRAK4, IREB2, IRF1, IRF2, IRF3, IRF4, IRF5, IRF6, IRF7, IRF8, IRF9, IRGM, IRS1, IRX1, IRX4, IRX5, IRX6, ISG15, ITCH, ITGA1, ITGA4, ITGA5, ITGA9, ITGAE, ITGAL, ITGAM, ITGAV, ITGAX, ITGB1, ITGB2, ITGB3, ITGB7, ITIH1, ITK, JAG1, JAG2, JAK1, JAK2, JAK3, JUN, JUNB, JUND, JUP, KAT2B, KAT5, KAT6A, KAT7, KCNA3, KCNE3, KCNJ10, KCNK2, KDM1A, KDM2B, KDM3A, KDM4A, KDM5A, KDM6A, KDM6B, KDM7A, KDM8, KDR, KEAP1, KHDRBS2, KISS1R, KIT, KITLG, KL, KLF10, KLF11, KLF12, KLF15, KLF16, KLF2, KLF3, KLF4, KLF5, KLF6, KLF7, KLHL21, KLHL22, KLK4, KLK5, KLKB1, KLRB1, KLRD1, KMT2A, KMT2D, KNG1, KPNA2, KRAS, KRT14, KRT17, L2HGDH, LAIR1, LAMA5, LAMP1, LAPTM5, LARP1, LAT, LATS1, LAX1, LBP, LCK, LCN2, LCP2, LDB1, LDLR, LECT2, LEF1, LEP, LEPR, LETMD1, LGALS1, LGALS3, LGALS3BP, LGALS8, LGALS9, LGALS9B, LGI1, LGR4, LHX2, LIF, LILRA2, LILRA5, LILRB1, LILRB3, LILRB4, LIPE, LIPG, LITAF, LLGL2, LMNA, LMO2, LMX1B, LONP1, LPA, LPIN1, LPL, LRBA, LRP1, LRP2, LRP5, LRP6, LRPAP1, LRRC19, LRRC32, LRRC8E, LRRK2, LTA, LTB, LTBR, LTF, LUM, LY6E, LY75, LY86, LY96, LYN, LYST, MACROH2A1, MAD1L1, MAFB, MALT1, MANF, MAOA, MAP2K1, MAP2K3, MAP2K4, MAP2K6, MAP2K7, MAP3K1, MAP3K14, MAP3K2, MAP3K3, MAP3K4, MAP3K5, MAP3K7, MAP3K8, MAP4K1, MAPK1, MAPK11, MAPK13, MAPK14, MAPK3, MAPK7, MAPK8, MAPK8IP1, MAPK9, MAPKAP1, MAPKAPK2, MAPKAPK3, MAPT, MARCHF2, MARCHF3, MARCKSL1, MARCO, MARK2, MAS1, MAVS, MAX, MAZ, MB, MBD2, MBP, MBTD1, MC1R, MDK, MDM2, MDM4, MECP2, MED1, MED12, MED13, MED13L, MED15, MEF2A, MEF2C, MEF2D, MEFV, MEIS1, MEOX2, MEP1A, MERTK, MET, METTL14, METTL3, MFAP5, MFN2, MID2, MIF, MKNK1, MKNK2, MLANA, MLST8, MLXIPL, MMP1, MMP11, MMP12, MMP14, MMP2, MMP8, MMP9, MNT, MOG, MOGAT1, MOV10L1, MPL, MPZ, MR1, MRC1, MRTFA, MRTFB, MS4A1, MSC, MSR1, MST1, MST1R, MSTN, MT3, MTA1, MTF1, MTOR, MUC1, MUC2, MVP, MYB, MYC, MYCBP2, MYCL, MYCN, MYD88, MYF6, MYH10, MYH6, MYLIP, MYOC, MYOCD, MYOD1, N4BP1, NAAA, NAALADL2, NAB2, NACC1, NAMPT, NBEAL2, NBR1, NCEH1, NCF1, NCF2, NCF4, NCK1, NCOA1, NCOA2, NCOA3, NCOR1, NCOR2, NCR1, NCR2, NCR3, NCSTN, NDFIP1, NDRG1, NECTIN1, NEDD9, NEIL2, NEK6, NEK7, NEUROG1, NF2, NFAT5, NFATC1, NFATC2, NFATC3, NFE2L1, NFE2L2, NFIA, NFIL3, NFKB1, NFKB2, NFKBIA, NFKBIB, NFKBID, NFKBIE, NFKBIZ, NFYA, NGF, NGLY1, NHERF1, NKRF, NKX2-1, NKX2-3, NKX3-1, NLRC3, NLRC5, NLRP10, NLRP11, NLRP12, NLRP2, NLRP3, NLRP6, NLRX1, NMRAL1, NMU, NOC2L, NOD1, NOD2, NODAL, NONO, NOS1, NOS2, NOS3, NOSTRIN, NOTCH1, NOTCH2, NOTCH3, NOX1, NOX4, NPC1, NPC2, NPLOC4, NPM1, NPSR1, NQO1, NR0B2, NR1H2, NR1H3, NR1H4, NR1I2, NR1I3, NR3C1, NR3C2, NR4A1, NR4A2, NR4A3, NR5A2, NRAS, NRF1, NRG1, NRIP1, NRP1, NSUN6, NT5E, NTN1, NTRK2, NTS, NUDT16L1, NUP155, NUP62, NUPR1, NUS1, OAS1, OASL, ODC1, OGA, OGG1, OGT, OLA1, OLR1, OPA1, OPRD1, OPRM1, OPTN, ORAI1, ORM1, ORM2, ORMDL3, OSCAR, OSM, OSMR, P2RX4, P2RX7, P2RY1, P2RY12, P2RY2, P2RY4, P2RY6, PA2G4, PADI2, PADI4, PAEP, PAF1, PAGR1, PAK1, PAK2, PAK4, PANX1, PARP1, PARP14, PARP9, PAX1, PAX3, PAX5, PAX6, PAX7, PAX8, PAX9, PBX1, PBX3, PCBP1, PCBP2, PCK1, PCM1, PCSK1, PCSK9, PCYT1A, PDCD1, PDCD4, PDE10A, PDE3B, PDE4A, PDE4B, PDE5A, PDE6B, PDGFB, PDK2, PDK4, PDLIM2, PDPK1, PDX1, PEBP1, PEBP4, PECAM1, PELI1, PELI2, PELP1, PEMT, PF4, PFKFB3, PGAM1, PGF, PGR, PHB1, PHLPP1, PI3, PIAS4, PIEZO1, PIK3CA, PIK3CD, PIK3CG, PIK3R1, PIK3R2, PILRA, PILRB, PIM1, PIM2, PIM3, PIMREG, PIN1, PIP5K1B, PKM, PLA2G2A, PLA2G2D, PLA2G2E, PLA2G4A, PLA2G6, PLA2G7, PLAAT4, PLAG1, PLAGL1, PLAGL2, PLAT, PLAU, PLAUR, PLCB3, PLCE1, PLCG1, PLCG2, PLEKHA1, PLEKHA2, PLG, PLIN5, PLK1, PLK2, PLK4, PLP1, PMEL, PML, PNN, PNPLA2, PNPT1, POLDIP3, POLR2A, POLR2M, POMC, POMGNT1, PON1, PON2, POPDC2, POR, POSTN, POU2AF1, POU2F1, POU2F2, POU2F3, POU4F1, POU5F1, PPARA, PPARD, PPARG, PPARGC1A, PPIF, PPM1D, PPM1L, PPP1CC, PPP1R13L, PPP1R15A, PPP1R15B, PPP2CA, PPP2R5C, PPP3CA, PPP4C, PPRC1, PPT1, PRAME, PRDM1, PRDM16, PRDM5, PRDX1, PRF1, PRKAA1, PRKAA2, PRKACA, PRKAG3, PRKAR2B, PRKCA, PRKCB, PRKCD, PRKCE, PRKCH, PRKCI, PRKCQ, PRKCZ, PRKD1, PRKDC, PRKN, PRL, PRMT1, PRMT5, PRNP, PROC, PROCR, PROKR1, PRTN3, PSEN1, PSMB10, PSMB11, PSMB8, PSMB9, PSMD10, PSME3, PTAFR, PTCD1, PTCH1, PTEN, PTGDR, PTGDR2, PTGER2, PTGER4, PTGES, PTGFR, PTGIR, PTGIS, PTGS1, PTGS2, PTH, PTMA, PTPMT1, PTPN1, PTPN11, PTPN12, PTPN13, PTPN22, PTPN3, PTPN6, PTPRC, PTPRJ, PTPRR, PTPRT, PTX3, PURA, PYCARD, PYHIN1, RAB10, RAB7B, RABGEF1, RABL6, RAC1, RAC2, RACK1, RAF1, RAG1, RAG2, RALBP1, RANBP10, RAP1B, RAPGEF1, RAPSN, RARA, RARB, RARG, RARRES2, RASGRP1, RASSF1, RASSF5, RB1, RB1CC1, RBCK1, RBL1, RBL2, RBM5, RBM8A, RBP3, RBP4, RBPJ, RC3H1, RCAN1, RDH8, REL, RELA, RELB, REN, RET, RETN, RETNLB, REV1, RGMB, RGS1, RGS10, RGS2, RHO, RHOA, RHOB, RHOBTB2, RHOC, RHOH, RICTOR, RIGI, RIPK1, RIPK2, RIPK3, RLN2, RNASE1, RNASE2, RNASEH2A, RNASEH2B, RNASEL, RNF122, RNF138, RNF144B, RNF152, RNF216, RNF31, RNF41, ROBO3, ROCK2, RORA, RORC, RPL11, RPL13A, RPL22, RPL23A, RPS14, RPS15, RPS6KA3, RPS6KA4, RPS6KA5, RPS6KB1, RPS6KB2, RPSA, RPTOR, RRM2B, RRP1B, RSPO3, RTKN, RUBCN, RUNX1, RUNX1T1, RUNX2, RUNX3, RUVBL1, RXRA, RXRB, RYR2, S100A11, S100A4, S100A6, S100A7, S100A8, S100A9, S100B, S1PR1, S1PR2, S1PR3, SAA1, SAFB, SAFB2, SALL2, SAMHD1, SAMSN1, SARM1, SASH1, SAT1, SATB1, SATB2, SAV1, SBDS, SCAP, SCARB1, SCARB2, SCD, SCGB1A1, SCIMP, SCNN1A, SDC1, SDC4, SDF4, SDHA, SEC22B, SEL1L, SELE, SELENOK, SELENOS, SELL, SELP, SELPLG, SEMA3E, SEMA4D, SEMA7A, SENP1, SENP2, SENP3, SENP6, SERPINA1, SERPINA4, SERPINB7, SERPINC1, SERPINE2, SERPINF1, SERPING1, SETD4, SETD7, SFRP1, SFRP2, SFRP5, SFTPA1, SFTPA2, SFTPC, SFTPD, SGCB, SGF29, SGK1, SGPL1, SGPP1, SGPP2, SH2B1, SH2B3, SH3KBP1, SH3RF1, SHARPIN, SHC1, SHH, SIGIRR, SIGLEC1, SIM1, SIN3A, SIN3B, SIRPA, SIRT1, SIRT3, SIRT4, SIRT6, SKI, SKP2, SLAMF1, SLAMF9, SLC12A3, SLC13A1, SLC15A4, SLC16A1, SLC16A2, SLC16A3, SLC22A3, SLC22A5, SLC25A12, SLC25A13, SLC39A8, SLC6A1, SLC7A11, SLC7A2, SLC7A5, SLC9A1, SLC9A3, SLPI, SMAD1, SMAD2, SMAD3, SMAD4, SMAD5, SMAD6, SMAD7, SMARCA1, SMARCA2, SMARCA4, SMARCA5, SMARCB1, SMARCC2, SMARCD1, SMCR8, SMO, SMPD1, SMPD2, SMTNL1, SMYD5, SNAI1, SNAPIN, SNCA, SND1, SNED1, SNRK, SNW1, SOAT1, SOCS1, SOCS3, SOCS6, SOD1, SOD2, SOD3, SOS1, SOX1, SOX11, SOX14, SOX2, SOX3, SOX4, SOX6, SOX7, SOX9, SP1, SP100, SP110, SP2, SP3, SP4, SPARC, SPATA2, SPDEF, SPHK1, SPHK2, SPHKAP, SPI1, SPIB, SPIC, SPINT1, SPN, SPON2, SPP1, SPRR5, SPRY1, SPRY2, SPTLC2, SQSTM1, SRC, SREBF1, SRF, SS18, SSB, SSRP1, ST14, ST6GAL1, ST8SIA1, STAG2, STAM, STAP2, STAT1, STAT2, STAT3, STAT4, STAT5A, STAT5B, STAT6, STAU1, STIM1, STING1, STK11, STK38, STK4, STK40, STRAP, STS, STUB1, STX11, STX3, SUFU, SULT1E1, SUMO1, SUMO2, SUMO3, SUPT16H, SUPT20H, SWAP70, SYK, SYVN1, TAB1, TAC1, TAC4, TACR1, TAF12, TAF4, TAF4B, TAFA4, TAL1, TANK, TAP1, TAPBP, TARDBP, TASL, TASP1, TBC1D23, TBK1, TBP, TBR1, TBX2, TBX21, TBX5, TCF20, TCF3, TCF4, TCF7L2, TCIM, TCL1A, TDG, TEAD1, TEAD2, TEAD3, TEAD4, TEK, TENM1, TERF2IP, TERT, TET2, TF, TFAP2A, TFAP2B, TFAP2C, TFAP4, TFDP1, TFEB, TFEC, TFPI, TFPI2, TFRC, TG, TGFA, TGFB1, TGFB2, TGFB3, TGFBR1, TGFBR2, TGFBR3, TGIF1, TGIF2LX, TGM2, THBD, THBS4, THOC1, THPO, THRA, THRB, TICAM1, TICAM2, TIFA, TIGAR, TIMP1, TIMP3, TINCR, TIPE2, TIRAP, TKT, TLR1, TLR10, TLR2, TLR3, TLR4, TLR5, TLR6, TLR7, TLR8, TLR9, TLX1, TMEM106A, TMEM231, TMEM79, TNC, TNF, TNFAIP2, TNFAIP3, TNFAIP6, TNFAIP8, TNFRSF10A, TNFRSF10B, TNFRSF11A, TNFRSF12A, TNFRSF17, TNFRSF18, TNFRSF1A, TNFRSF1B, TNFRSF25, TNFRSF4, TNFRSF6B, TNFRSF8, TNFRSF9, TNFSF10, TNFSF11, TNFSF12, TNFSF13, TNFSF13B, TNFSF14, TNFSF15, TNFSF18, TNFSF4, TNFSF9, TNIP1, TNIP3, TNK1, TNNI3, TOB1, TOLLIP, TOP1, TOPBP1, TOPORS, TP53, TP63, TP73, TPH1, TPP2, TPR, TPSG1, TRA, TRADD, TRAF1, TRAF2, TRAF3, TRAF3IP2, TRAF3IP3, TRAF4, TRAF5, TRAF6, TRAFD1, TRAIP, TRB, TRD, TREM1, TREM2, TREX1, TRG, TRIB3, TRIL, TRIM13, TRIM14, TRIM21, TRIM24, TRIM25, TRIM28, TRIM3, TRIM36, TRIM37, TRIM38, TRIM5, TRIM50, TRIM58, TRIM63, TRIM66, TRIM67, TRIM71, TRIM8, TRIM9, TRPA1, TRPC1, TRPC6, TRPM2, TRPV4, TSC1, TSC2, TSC22D1, TSC22D3, TSHZ3, TSLP, TSPO, TTC5, TUG1, TWIST1, TWIST2, TWNK, TXK, TXN, TXN2, TXNIP, TYK2, TYR, TYRO3, TYROBP, UACA, UBA1, UBA5, UBA7, UBE2I, UBE3A, UBQLN2, UCHL1, UCN, UCP1, UCP2, UFC1, UFD1, UGCG, UIMC1, ULBP1, ULBP2, ULK1, UNC5B, UNC93B1, UPF1, UPF2, UQCRFS1, USE1, USF2, USP14, USP18, USP19, USP21, USP22, USP25, USP27X, USP7, UXT, VASP, VAV1, VCAN, VCP, VDR, VEGFA, VEGFB, VGLL3, VHL, VIM, VIP, VIPR1, VLDLR, VSIR, VTCN1, VTN, WAPL, WARS1, WAS, WBP2, WDR82, WDTC1, WFS1, WNT1, WNT3A, WNT5A, WT1, WWP2, WWTR1, XBP1, XCL1, XDH, XIAP, XRCC6, YAP1, YARS1, YBX1, YBX3, YOD1, YTHDF2, YWHAZ, YY1, ZAP70, ZBED2, ZBP1, ZBTB10, ZBTB14, ZBTB16, ZBTB17, ZBTB33, ZBTB7A, ZBTB7B, ZC3H12A, ZC3H12C, ZC3H14, ZC3HAV1, ZDHHC1, ZDHHC15, ZEB2, ZFP36, ZFP64, ZFPM1, ZFYVE16, ZG16, ZMIZ1, ZMPSTE24, ZNF106, ZNF148, ZNF217, ZNF281, ZNF300, ZNF346, ZNF395, ZNF451, ZNF598, ZNF710, ZNF91, ZSCAN4, ZXDC
